Paper: PMC10964592
Source: Rummagene, which extracts columns of genes from supplementary tables. Genes are given as human symbols even where the study used another organism, and not in the table's order.

Column: 12967_2024_5118_MOESM2_ESM.xlsx-M1_signature-Genes
Genes (15): CCL5, CCR7, CD40, CD86, CXCL10, CXCL11, CXCL9, IDO1, IL1A, IL1B, IL6, IRF1, IRF5, KYNU, TNF

Column: 12967_2024_5118_MOESM2_ESM.xlsx-M2_signature-Genes
Genes (34): CCL13, CCL17, CCL18, CCL20, CCL22, CCL24, CCL4, CD276, CLEC7A, CTSA, CTSB, CTSC, CTSD, EGF, FASLG, FN1, IL4R, IRF4, LYVE1, MMP14, MMP19, MMP9, MSR1, TGFB1, TGFB2, TGFB3, TNFSF12, TNFSF8, VEGFA, VEGFB, VEGFC, VEGFD, VTCN1, WNT7B

Column: 12967_2024_5118_MOESM2_ESM.xlsx-Angiogenesis_signature-Genes
Genes (25): CCND2, CCNE1, CD44, CXCR4, E2F3, EDN1, EZH2, FGF18, FGFR1, FYN, HEY1, ITGAV, JAG1, JAG2, MMP9, NOTCH1, PDGFA, PTK2, SPP1, STC1, TNFAIP6, TYMP, VAV2, VCAN, VEGFA
